Paper: PMC13796658
Source: Rummagene, which extracts columns of genes from supplementary tables. Genes are given as human symbols even where the study used another organism, and not in the table's order.

Column: 10875_2026_2070_MOESM1_ESM.pdf-4-Unnamed_0; 10875_2026_2070_MOESM1_ESM.pdf-4-Unnamed_5
Genes (30): ECRG4, SNPH, TDP2, GNB4, MAPK6, SMARCD3, CAB39L, KIF1B, RALA, ITM2A, KIAA0930, ITGAE, MAST2, CD81, GRIA3, SGK3, MMP2, ATP6AP1, DTX2, HEXB, TRIB3, MYH14, EPAS1, MACROH2A1, SLC17A5, VAT1, IFT57, SGK1, TTL, CTNS

Column: 10875_2026_2070_MOESM1_ESM.pdf-5-ENSG00000126467; 10875_2026_2070_MOESM1_ESM.pdf-5-TSKS
Genes (34): PDE3B, TMEM121, SLC25A34, CREBZF, CXADR, DMBT1, COL18A1, GSTM1, IFNAR1, AXL, XCR1, SH3RF1, MGST3, ALDH1A1, CBR1, NTAN1, NAV1, GPR160, RSRC1, PI4K2A, PITPNA, IRAK1, UBTD1, TEX2, RMDN3, APOC1, KCNJ1, PLIN2, ATP6V0D1, TTLL4, KNDC1, APOE, TXNRD1, ATG10
